Paper: PMC8167877
Source: Rummagene, which extracts columns of genes from supplementary tables. Genes are given as human symbols even where the study used another organism, and not in the table's order.

Column: FEB4-11-1785.nxml--Description
Genes (30): IL21, STAT5A, CD8A, STAT6, STAT4, KIR3DL3, VSIG4, CCR7, STIM1, CCR8, STAT5B, CD68, KIR2DS4, CD8B, KIR3DL1, KIR2DL4, IL10, CD79A, CD3E, IL13, GZMB, STAT1, IRF5, KIR2DL3, IL17A, CTLA4, CD2, KIR3DL2, LAG3, MS4A4A
